Gene lists read by software from the paper's tables and supplementary files (Rummagene). Names were converted to human gene symbols, whatever the organism studied; row order is not kept.

Genes (7): CD37, ITGA7, MYH9, MYL2, SPARCL1, TPM2, ZEB1
Column: JBB2009-642524.nxml--Gene_Symbol
Caption: **Table 4**  GO annotations of eight DEC genes identified from colon dataset by MICliqueDESMINCellular componentMolecular functionCD37MYH9TPM2ITGA7MYL2SPARCL1ZEB1

Paper: PMC2822236
